Paper: PMC12661267
Gene lists read by software from the paper's tables and supplementary files (Rummagene). Names were converted to human gene symbols, whatever the organism studied; row order is not kept.

Column: EPI-66-4451.nxml-TABLE_1-Epilepsy_type
Genes (5): BLOC1S3 BTN1A1 LTA LTF POMT1
